Gene lists read by software from the paper's tables and supplementary files (Rummagene). Names were converted to human gene symbols, whatever the organism studied; row order is not kept.

Genes (16): SPRY4 TNN DOK4 WLS ZMAT3 IL1R1 RGS3 CCDC92 FHOD1 PTTG1IP ENPEP SDC1 ZFTA GAPDH EMP1 FEZ1
Column: mmc1.docx-0-Gene_name

Genes (25): NT5E ZFTA RGS3 GLG1 EMP1 SDC1 POGLUT2 CCDC92 ZMAT3 FKBP14 SPRY4 HSD17B6 FKBP9 FEZ1 CLIC4 F2RL2 CALU ENPEP BACE1 IL1R1 FHOD1 WLS TNN PTTG1IP DOK4
Column: mmc3.xlsx-Sheet1-ID

Paper: PMC12053626
